Paper: PMC10792745
Gene lists read by software from the paper's tables and supplementary files (Rummagene). Names were converted to human gene symbols, whatever the organism studied; row order is not kept.

Column: mmc1.docx-3-Gene
Genes (15): ALX1, ANKRD1, CHGB, COXFA4L2, DIO3, ELAPOR2, HOXD10, HOXD11, HOXD12, HOXD3, HOXD8, HOXD9, LMOD2, MEIS2, SHOX2

Column: mmc1.docx-3-Gene_1
Genes (16): ARL4C, HOXA11, HOXB8, HOXB9, NDNF, PANX3, PITX1, SLC7A2, TBX20, TBX4, TBX5, THSD7B, TNNT2, TSHZ2, ZIC2, ZIC3
